Paper: PMC11926296
Source: Rummagene, which extracts columns of genes from supplementary tables. Genes are given as human symbols even where the study used another organism, and not in the table's order.

Column: 12672_2025_2152_MOESM1_ESM.xlsx-Sheet1-Well_Position
Genes (36): ACKR2, ARHGEF15, ATP5PF, BAG6, C12orf57, C2, C3, C4A, C5, C6, C6orf47, C7, C9, CD80, CENPX, CLIC1, DIO2, ELSPBP1, ENPP3, F10, F11, F12, F2, F3, F5, F7, F8, F9, GPANK1, MAB21L3, MSH5, NDUFA2, PLEKHM1, PRB3, UBA7, USE1

Column: 12672_2025_2152_MOESM1_ESM.xlsx-Sheet1-Target_Name
Genes (5): ACTB, CCL2, CTSS, MMP2, MMP7

Column: 12672_2025_2152_MOESM2_ESM.xlsx-Sheet1-ene_Symbo
Genes (1789): A1CF, ABCA1, ABCA10, ABCA12, ABCA13, ABCA8, ABCB1, ABCB5, ABCC8, ABI3BP, ABLIM3, ACADL, ACE2, ACKR4, ACO1, ACOT4, ACOX2, ACSL4, ACSL5, ACSM3, ACSS3, ACTA2, ACTBL2, ACTRT3, ACY3, ADAM12, ADAM19, ADAM28, ADAMTS14, ADAMTS6, ADGRB3, ADGRE1, ADGRF4, ADGRG2, ADGRG7, ADGRL2, ADGRL3, ADGRV1, ADH6, ADM2, ADORA2B, ADRA1D, ADRB2, ADTRP, AFAP1L1, AFAP1L2, AFP, AGBL2, AGFG1, AGMO, AGT, AGTR1, AHSG, AICDA, AIF1L, AK5, AKAP6, AKR1B1, ALB, ALDH1A2, ALDH1A3, ALDOC, ALOX5, ALOX5AP, ALPK2, ALX1, ALX4, AMDHD1, AMOT, AMPD3, AMPH, AMTN, ANGPTL1, ANK1, ANKDD1B, ANKRD1, ANKRD22, ANKRD30A, ANKRD34B, ANKS4B, ANOS1, ANPEP, ANTXR1, ANXA10, ANXA8, ANXA8L1, AOX1, APBA1, APOBEC3B, APOC1, APOH, APOL1, APOL2, APOL3, APOL6, AQP3, AQP4, AQP7, AQP9, AREG, ARHGAP20, ARHGAP25, ARHGAP30, ARHGAP31, ARHGAP44, ARHGAP8, ARHGEF26, ARHGEF37, ARHGEF5, ARHGEF6, ARK2C, ARMCX4, ARMH4, ARRB1, ARSI, ASB4, ASIC2, ASIC4, ASS1, ATAD5, ATP1A3, ATP2A1, ATP2A3, ATP6V0A4, ATP8A1, ATP8A2, ATP8B4, ATRNL1, AURKB, AVPR1A, AXIN2, B2M, B3GNT5, B3GNT9, BAAT, BACH2, BANK1, BARD1, BBLN, BCAR3, BCAS1, BCHE, BCL11B, BCL2A1, BCL2L10, BDH1, BEAN1, BEGAIN, BEND6, BEST3, BHLHE22, BHLHE41, BIK, BIN2, BLM, BMAL2, BMERB1, BMP2, BMP5, BMP7, BNC2, BPIFA1, BPIFB1, BRINP1, BRINP3, BST1, BST2, BTC, BTN3A3, C11orf91, C12orf75, C19orf18, C1QL1, C1QL4, C1QTNF1, C1R, C1S, C1orf116, C1orf226, C20orf204, C2orf66, C3, C4BPA, C4BPB, C5orf46, C6orf58, CA5B, CA8, CABP1, CACNA1A, CACNA2D3, CACNB4, CADPS2, CALB2, CALCRL, CALHM4, CALHM5, CALHM6, CAMK1, CAMK1G, CAMK2A, CAMK2B, CAMKK1, CAMKV, CAPG, CAPN13, CAPN3, CAPN6, CAPN8, CARD11, CARD16, CARD6, CARMIL3, CASP1, CASP4, CATIP, CATSPERB, CATSPERG, CBFA2T3, CCBE1, CCDC102B, CCDC121, CCDC146, CCDC149, CCDC169-SOHLH2, CCDC170, CCDC180, CCDC69, CCDC71L, CCDC74B, CCDC80, CCDC9B, CCL2, CCL26, CCL8, CCN3, CCN4, CCNYL1, CD177, CD1D, CD24, CD274, CD34, CD36, CD38, CD47, CD59, CD70, CD74, CD82, CDC42EP3, CDCA7, CDCP1, CDH17, CDH19, CDH2, CDH4, CDH5, CDH6, CDK14, CDKN1A, CDYL2, CEACAM1, CEACAM7, CELF6, CEND1, CENPH, CERKL, CFAP47, CFAP58, CFB, CFI, CGN, CGREF1, CH25H, CHD5, CHGA, CHL1, CHN2, CHRDL1, CHRNA3, CHRNA9, CHRNB2, CHRNB4, CHST1, CHST13, CHST2, CHST3, CIART, CIITA, CILP2, CIMAP1B, CITED4, CLCA2, CLEC4E, CLIC2, CLMP, CLSTN2, CLTRN, CLU, CMKLR2, CMPK2, CNGA1, CNIH3, CNKSR2, CNNM1, CNR1, CNTN5, COL11A1, COL13A1, COL16A1, COL17A1, COL18A1, COL21A1, COL28A1, COL4A1, COL4A2, COL4A3, COL4A4, COL4A5, COL4A6, COL5A1, COL7A1, COL8A1, COPZ2, CORO2B, COXFA4L3, CPA4, CPA6, CPE, CPLX2, CPM, CPN1, CPNE4, CPPED1, CPQ, CPS1, CPVL, CPZ, CR2, CRABP1, CRABP2, CRACDL, CREG2, CRIP1, CRIP3, CRISPLD1, CRISPLD2, CRLF2, CROT, CRYAB, CRYBG1, CRYBG2, CSF1, CSF2, CSF2RA, CSF3, CSRNP3, CST1, CT45A10, CT45A3, CT45A5, CTH, CTSF, CTSO, CTSS, CTSV, CTTNBP2, CUX2, CX3CL1, CXCL1, CXCL10, CXCL11, CXCL2, CXCL3, CXCL5, CXCL8, CXCR4, CXXC5, CYB5B, CYB5R2, CYBB, CYGB, CYP24A1, CYP2C8, CYP2J2, CYP39A1, CYP3A5, CYP4F11, CYP4F12, CYP4F22, CYP4F3, CYP4V2, CYP7B1, CYRIA, DAB1, DAB2, DACT1, DACT2, DACT3, DAPP1, DAW1, DCC, DCLK1, DDAH1, DDC, DDIT4L, DDO, DDX3Y, DDX53, DDX60, DDX60L, DEFB1, DEFB4B, DENND2A, DENND2B, DGCR6, DGKI, DHRS4L2, DIO2, DIRAS2, DIRAS3, DKK1, DKKL1, DLGAP1, DLL1, DMBT1, DMGDH, DMKN, DMRTA2, DNAAF11, DNAAF3, DNAH3, DNAI1, DNAI3, DNAI4, DNAJC12, DNAJC15, DNASE2B, DNER, DOCK2, DOCK4, DOK3, DOK4, DOK7, DPEP1, DPF3, DPP7, DPYD, DPYSL3, DRAM1, DRD1, DRP2, DSCAML1, DSE, DTNA, DTX3, DTX3L, DUSP10, DUSP9, DYDC2, DYSF, EBI3, ECEL1, ECM1, ECM2, EDA, EDARADD, EDIL3, EEIG1, EFEMP1, EFHC2, EFHD1, EFNA1, EFNB2, EFNB3, EGR1, EHF, EIF1AY, EIF4E3, ELAPOR2, ELL2, ELOVL2, EMB, EME1, EMID1, EMILIN2, EML4, EN1, ENAM, ENHO, ENKUR, ENTPD2, ENTPD3, ENTPD8, ENTREP1, EPAS1, EPCAM, EPHA4, EPHA5, EPHA6, EPHB2, EPHB3, EPHX4, EPPK1, EPS8L3, ERAP2, ERBB3, ERFE, ERICH2, ERRFI1, ERV3-1, ERV3-1-ZNF117, ERVMER34-1, ESRRB, ESRRG, ETNPPL, ETS2, ETV1, ETV4, EVA1A, EVC2, EVI2B, EXO5, F13A1, F13B, F2RL2, F7, FA2H, FAAH2, FABP4, FAM110C, FAM133A, FAM171A2, FAM221A, FAM237B, FAM43B, FAM47E, FAM47E-STBD1, FANCE, FANK1, FAP, FAR2, FAS, FBLIM1, FBLN1, FBLN5, FBN1, FBN2, FBXL16, FBXL7, FBXO32, FBXW10, FCMR, FES, FETUB, FEZ1, FGD4, FGF12, FGF2, FGF20, FGFBP1, FGFR1, FGFR3, FGFR4, FHDC1, FHIP1A, FHL2, FHOD3, FILIP1, FILIP1L, FKBP1B, FLG, FLI1, FLNC, FLT3LG, FMN1, FMO3, FN3K, FOLH1, FOLR3, FOS, FOSL2, FOXA2, FOXA3, FOXD3, FOXD4L6, FOXG1, FOXJ1, FOXL2, FOXL2NB, FOXP2, FOXQ1, FPGT-TNNI3K, FRG2, FRMD4B, FRMD5, FRMD6, FRMPD4, FRRS1L, FRY, FSIP2, FST, FSTL1, FSTL5, FXYD2, FXYD6, G0S2, GAB3, GABBR2, GABRA3, GABRA5, GABRD, GABRE, GALNT1, GALNT4, GALNT5, GAREM1, GAS2, GASK1B, GATA5, GBGT1, GBP1, GBP2, GBP3, GBP4, GBP5, GBP7, GBX2, GCNT3, GCNT4, GCOM1, GDA, GDPD4, GFRA1, GGN, GIMAP2, GIMAP5, GINS2, GIP, GIPC2, GKN2, GLB1L2, GLDC, GLDN, GLI1, GLI3, GLIPR1, GLIPR2, GLP2R, GLS, GLT8D2, GLUL, GNAO1, GNG2, GOLGA7B, GOLGA8N, GOLGA8O, GOLM1, GPAT3, GPC4, GPR141, GPR143, GPR162, GPR176, GPR19, GPR63, GPR87, GPRASP2, GPRC5C, GPX1, GPX2, GRAMD2B, GRB14, GRB7, GREM1, GREM2, GRHL1, GRHL3, GRIK2, GRIN1, GRIN2B, GRK4, GRK5, GSAP, GSDMC, GUCY1A1, H1-0, H2AC18, H2BC4, H4C8, HABP2, HACD4, HAND2, HAPLN3, HAS2, HAVCR1, HCN4, HDAC9, HEG1, HENMT1, HERC6, HFM1, HIF1A, HILPDA, HIVEP3, HKDC1, HLA-B, HLA-DPA1, HLA-DPB1, HLA-DQB1, HLA-DRA, HLA-DRB1, HLA-DRB3, HLA-DRB4, HLA-DRB5, HLF, HLX, HMCN1, HMGCLL1, HMGN5, HMOX1, HMSD, HNF4A, HOMER3, HOXA11, HOXB13, HOXC11, HOXC4, HOXC5, HOXC6, HOXD10, HOXD11, HOXD13, HOXD4, HOXD9, HPCAL4, HPD, HPSE, HRH1, HRH2, HRNR, HS6ST1, HS6ST2, HSD11B1, HSD17B3, HSD17B6, HSD17B8, HSF2BP, HSPB8, HTR1F, HTR2B, HYAL1, HYAL4, HYDIN, ICAM1, ID2, ID4, IDO1, IFFO1, IFI16, IFI44, IFI44L, IFI6, IFIH1, IFIT1, IFIT2, IFIT3, IFITM1, IFITM2, IFITM3, IFNA1, IFNE, IFNGR1, IGDCC4, IGF2, IGFBP1, IGFBP2, IGFBP5, IGFBP7, IGSF10, IGSF9B, IL11, IL13RA2, IL1A, IL1B, IL24, IL31RA, IL32, IL33, IL4I1, IL6, IL7, IL7R, ILDR2, INHBC, INHBE, INPP1, INPP4B, INSL4, INSYN1, INSYN2B, INTS6L, IRAK2, IRAK3, IRF1, IRF8, ISG15, ISLR, ISM1, ISOC1, ITGA2, ITGA2B, ITGA4, ITGA7, ITGAL, ITGB2, ITGB6, ITGB8, ITGBL1, ITIH2, ITIH5, ITM2A, ITPKB, ITPR2, ITPRIP, IVD, JAKMIP1, JAKMIP2, JAM3, JCAD, JCHAIN, JMJD7-PLA2G4B, JPH2, JUN, KCND2, KCNE4, KCNE5, KCNG2, KCNH1, KCNH3, KCNH5, KCNIP3, KCNJ16, KCNJ2, KCNJ6, KCNK15, KCNK2, KCNK5, KCNMA1, KCNQ3, KCNQ5, KCNV1, KCP, KCTD15, KCTD19, KDM5D, KHDRBS3, KIAA0040, KIAA0825, KIAA1755, KIF18B, KIF1A, KIF21B, KIF26A, KIF26B, KIF5A, KIF5C, KIRREL3, KIT, KITLG, KL, KLB, KLF17, KLF2, KLHDC9, KLHL35, KLK10, KLKB1, KMO, KRT16, KRT20, KRT222, KRT34, KRT4, KRTAP5-2, L3MBTL4, LACC1, LAMA4, LAMB3, LAMC2, LAMC3, LAMP3, LANCL1, LAYN, LBH, LBP, LCN2, LDHD, LDLRAD4, LEF1, LGALS3, LGALS3BP, LGALS9B, LGR4, LGR6, LHFPL6, LHX2, LHX8, LHX9, LIMS2, LIN28B, LIN7A, LINGO2, LMO2, LOC102723713, LOC107984449, LOC728392, LONRF3, LOX, LOXL2, LOXL4, LPCAT1, LRMDA, LRP1B, LRP3, LRRC23, LRRC31, LRRC46, LRRC4B, LRRC63, LRRC66, LRRC8A, LRRCC1, LRRIQ1, LRRIQ3, LRRN2, LRRN3, LRRTM4, LRTOMT, LSAMP, LTBP2, LTBP4, LXN, LY75, LY96, LYNX1, LYPD1, LYPD6, MACROD2, MAFB, MAGEA3, MAGEA6, MAGEH1, MAL2, MAML2, MAN1A1, MAN1C1, MAOA, MAP1A, MAP1B, MAP6, MAP7D2, MAPK4, MAPT, MARCHF10, MARCHF4, MARCOL, MASP1, MATN3, MBOAT7, MCC, MCF2L, MCHR2, MCM6, MCOLN3, MDGA1, MDGA2, MED12L, MERTK, MFAP3L, MFAP5, MFGE8, MGAM, MGAM2, MGAT3, MGLL, MICAL2, MICOS10-NBL1, MILR1, MKRN3, MME, MMP12, MMP14, MMP16, MMP2, MMP24, MMP28, MMP7, MND1, MNS1, MOB3B, MOSPD1, MOV10L1, MOXD1, MPP2, MPP4, MPP7, MPZL2, MR1, MRAP2, MSC, MSH4, MSH5, MSI1, MT1A, MT1X, MT2A, MTNR1A, MUC1, MUC12, MUC16, MUC20, MUC5AC, MUCL3, MX1, MX2, MXD1, MXD4, MYB, MYEOV, MYH15, MYL2, MYLK, MYO18A, MYO1A, MYOF, MYPN, MYRFL, MYRIP, MYT1, MYZAP, N4BP3, NAALADL2, NABP1, NALCN, NALF1, NAMPT, NAP1L2, NAV2, NAV3, NBL1, NBPF4, NBPF6, NCAPH, NCF2, NCKAP5, NECAB2, NEIL3, NEK10, NES, NEXN, NFASC, NFATC2, NFE2, NHERF1, NHERF2, NID1, NID2, NIM1K, NIPAL1, NIPAL2, NIPAL4, NKAIN4, NKD1, NKX3-1, NLGN4Y, NLRC5, NME8, NMI, NMNAT2, NMUR2, NNMT, NNT, NOG, NOS1AP, NOSTRIN, NOTCH3, NPAS3, NPBWR1, NPC1, NPC2, NPL, NPNT, NPPB, NPR1, NPY4R, NR0B1, NR1H4, NR3C2, NR4A1, NR4A2, NR4A3, NRCAM, NRN1, NRP2, NRTN, NSUN7, NTN1, NTRK2, NTRK3, NTS, NUDT11, NYNRIN, OAS2, OASL, OCA2, ODAD1, OGDHL, OIT3, OLFM1, OLFM2, OLFML3, OR12D2, OR2A42, OR51E1, OSGIN1, OTOGL, OXCT1, P2RX3, P2RX5, P3H3, P4HA3, PABPC4L, PACSIN1, PADI1, PAG1, PAIP2B, PAK3, PALM2AKAP2, PALM3, PALMD, PAMR1, PAPLN, PAPPA, PARM1, PARP10, PARP12, PARP14, PARP9, PASK, PAX6, PAX7, PCDH10, PCDH17, PCDH9, PCDHA2, PCDHAC2, PCDHGB3, PCDHGB4, PCDHGB5, PCSK1, PCSK6, PDCD1LG2, PDE4A, PDLIM1, PDP1, PDZK1, PDZK1IP1, PEA15, PEAR1, PELI2, PER3, PF4, PGAP4, PGBD3, PGBD5, PGM2L1, PHACTR1, PHEX, PHF11, PHF21B, PHGDH, PHLDB2, PHYHIPL, PI3, PI4K2A, PID1, PIEZO2, PIF1, PIK3AP1, PIK3IP1, PIK3R3, PIMREG, PIP, PISD, PITX2, PIWIL4, PKHD1, PKIB, PLA1A, PLA2G4B, PLA2G4C, PLAAT4, PLAT, PLAU, PLB1, PLCG2, PLCL1, PLCXD2, PLEK2, PLEKHA2, PLEKHG4B, PLEKHG5, PLEKHG7, PLEKHH2, PLEKHS1, PLIN2, PLPPR1, PLSCR1, PLSCR2, PLXNA2, PLXNA3, PMEL, PMEPA1, PML, PNLIPRP3, PNMA8A, PNPLA4, PODXL2, POF1B, POGLUT3, POLE2, POLN, POLR3G, POU3F3, PPBP, PPL, PPM1J, PPP1R14A, PPP1R14D, PPP1R16B, PPP1R3C, PPP1R3G, PPP2R2B, PPP4R4, PRDM1, PRDM13, PRDM6, PREX1, PRG4, PRIMA1, PRKCA, PRKCG, PRKG1, PRODH2, PROM1, PROX1, PRPH, PRR15, PRR16, PRR5L, PRRG4, PRSS35, PRTFDC1, PRUNE2, PSAPL1, PSG4, PSG5, PSMB8, PSTPIP2, PTCHD4, PTGES, PTGFR, PTHLH, PTK7, PTPRB, PTPRD, PTPRE, PTPRH, PTPRO, PTPRQ, PTPRR, PTX3, PURG, PXDC1, PXDN, PYCARD, QPCT, QPRT, QRFPR, QTGAL, RAB11FIP4, RAB37, RAB38, RAB39A, RAB3B, RAB42, RAB9B, RADX, RAP1GAP, RAP1GAP2, RAPGEF4, RAPGEF5, RARRES1, RASAL1, RASGRF1, RASGRF2, RASGRP1, RASL11A, RASSF10, RASSF5, RASSF6, RBM11, RBMS3, RBP4, RCAN1, RCAN2, RCOR2, RDM1, REPS2, RFTN1, RFX6, RGL1, RGL3, RGPD2, RGS11, RGS2, RGS4, RGS6, RGS7, RGS9BP, RHBDD2, RHBDL2, RHCG, RHEBL1, RHOD, RHOV, RIGI, RIMKLA, RIMS2, RMI2, RNF144B, RNF150, RNF180, RNF182, RNF212, ROS1, RPS4Y1, RPS6KA2, RRAD, RRAGD, RSAD2, RSPH1, RSPH14, RSPO3, RTL8B, RTN1, RTN4RL2, RUMY2, RUMY3, RUMY4, RUNDC3B, RUNX1, RUNX2, RUNX3, RXFP1, RYR1, RYR2, S100A2, S100A3, S100A9, S100P, S1PR1, S1PR3, S1PR5, SAA1, SAA2, SAA2-SAA4, SAA4, SAGE1, SALL4, SAMD12, SAMD5, SAMD9, SAMD9L, SAPCD1, SARDH, SBK1, SBK2, SBSN, SCARA3, SCARA5, SCEL, SCG2, SCG5, SCN1A, SCN2A, SCN3A, SCN5A, SCNN1A, SCUBE2, SDC2, SDK1, SDR16C5, SELENOM, SELENOP, SELL, SELPLG, SEMA3A, SEMA3G, SEPTIN4, SERINC2, SERPINA1, SERPINA3, SERPINA6, SERPINB8, SERPINE1, SERPINE2, SERPINF1, SERPING1, SERPINH1, SESN3, SETBP1, SFRP4, SGCD, SGCZ, SGK1, SH3BP1, SH3TC2, SHC2, SHC3, SHC4, SHF, SHISAL1, SHROOM2, SIAE, SIDT1, SLAIN1, SLAMF7, SLAMF9, SLC12A5, SLC12A8, SLC15A3, SLC16A14, SLC16A2, SLC17A4, SLC1A3, SLC22A15, SLC22A2, SLC22A31, SLC22A4, SLC23A1, SLC26A7, SLC26A9, SLC27A2, SLC27A6, SLC28A2, SLC29A2, SLC2A3, SLC2A4, SLC2A6, SLC35G2, SLC37A1, SLC38A4, SLC39A8, SLC3A1, SLC49A3, SLC51B, SLC5A11, SLC6A13, SLC6A14, SLC6A15, SLC6A17, SLC6A3, SLC6A9, SLC7A7, SLC7A8, SLC7A9, SLC8A1, SLC9A7, SLC9A9, SLCO1B1, SLCO1C1, SLCO2B1, SLCO3A1, SLCO4C1, SLFN11, SLFN13, SLIT1, SLIT2, SLIT3, SLITRK6, SMIM43, SMPD1, SMPDL3B, SNAI2, SNAP25, SNAP91, SNCA, SNCB, SOBP, SOCS1, SOD2, SORBS2, SORL1, SOWAHB, SOX2, SOX6, SOX9, SP140, SP140L, SP6, SP8, SP9, SPARC, SPATA18, SPATA32, SPDEF, SPDYE10, SPINK1, SPINK13, SPINK6, SPINT1, SPOCD1, SPOCK1, SPON1, SPP1, SPTBN5, SPTSSA, SPTSSB, SRPX2, SSPN, SSTR1, ST18, ST20-MTHFS, ST6GAL2, ST8SIA4, STAMBPL1, STAT5A, STC1, STC2, STK17A, STK31, STK32A, STK33, STOML1, STON2, STXBP6, SULF2, SULT1A1, SULT2B1, SUSD4, SYK, SYNDIG1, SYNGR4, SYP, SYT11, SYT12, SYT13, SYT14, SYT16, SYT17, SYT6, SYTL2, TACR2, TAL1, TANC2, TAPBPL, TBC1D2, TBX1, TBX3, TCEAL3, TCF21, TCN1, TCN2, TCP10L, TDO2, TDRD6, TDRD9, TENM2, TENM4, TENT5C, TERT, TESC, TEX15, TG, TGFA, TGFB1I1, TGFBR3, TGM2, THBD, THRB, THSD1, TIAM1, TIMP4, TIPE3, TJP2, TK1, TLR10, TLR2, TLR3, TLR4, TM4SF19, TM4SF4, TMEFF2, TMEM108, TMEM117, TMEM130, TMEM132A, TMEM132B, TMEM140, TMEM158, TMEM163, TMEM171, TMEM179, TMEM200C, TMEM215, TMEM217, TMEM221, TMEM229B, TMEM255B, TMEM26, TMEM37, TMEM61, TMEM71, TMEM92, TMOD1, TMSB4Y, TMT1A, TMT1B, TNC, TNFAIP3, TNFAIP6, TNFRSF19, TNFRSF1B, TNFRSF25, TNFSF10, TNFSF13B, TNFSF14, TNFSF15, TNIP3, TNNC1, TNNT1, TNS1, TNS4, TNXB, TOR4A, TOX, TP63, TPM1, TPRA1, TRAF1, TRAM1, TRAPPC2B, TREX1, TRIB2, TRIM2, TRIM22, TRIM29, TRIM69, TRIM9, TRIML2, TRO, TRPC6, TRPM6, TRPM8, TRPS1, TSPAN1, TSPAN12, TSPAN18, TSPAN2, TSPAN8, TSPEAR, TTC29, TTC39A, TTLL11, TUBAL3, TUBB2B, TUSC1, TXK, TXNIP, TYMP, TYRP1, UBA7, UBD, UCN2, UGT1A3, UGT1A7, UGT1A9, UGT2B15, UGT8, ULBP1, UNC13A, UNC13D, UNC5D, UPK1A, UPK1B, UPK2, URGCP-MRPS24, USH1C, USP44, USP9Y, UTY, VAMP8, VASH2, VAV3, VDR, VIL1, VILL, VLDLR, VNN1, VNN2, VSTM2L, VTCN1, VTN, VWA1, VXN, WDHD1, WDR86, WIPF3, WNT11, WNT4, WNT5A, WNT9A, XDH, XKR3, XYLT1, YBX2, YPEL3, ZBTB16, ZBTB38, ZC3H12A, ZDHHC14, ZDHHC22, ZEB2, ZFP2, ZFP28, ZFP3, ZFP30, ZFP92, ZFY, ZFYVE19, ZHX2, ZNF117, ZNF136, ZNF160, ZNF185, ZNF189, ZNF214, ZNF215, ZNF256, ZNF260, ZNF304, ZNF365, ZNF420, ZNF425, ZNF432, ZNF443, ZNF469, ZNF519, ZNF529, ZNF540, ZNF547, ZNF548, ZNF559-ZNF177, ZNF568, ZNF571, ZNF582, ZNF583, ZNF585A, ZNF585B, ZNF611, ZNF613, ZNF616, ZNF630, ZNF675, ZNF708, ZNF711, ZNF718, ZNF736, ZNF799, ZNF804A, ZNF841, ZNF853, ZNF883, ZNFX1, ZPLD1, ZSCAN18
